Paper: PMC5787240
Source: Rummagene, which extracts columns of genes from supplementary tables. Genes are given as human symbols even where the study used another organism, and not in the table's order.

Column: 12859_2018_2027_MOESM1_ESM.docx-0-CAUSATIVE_GENE
Genes (14): KCNA2, SGCG, DEPDC5, DMD, STUB1, ALS2, APTX, POLR3A, GNAO1, ATP7B, PEX12, CACNA1A, PCDH19, GRIK2
